Gene lists read by software from the paper's tables and supplementary files (Rummagene). Names were converted to human gene symbols, whatever the organism studied; row order is not kept.

Genes (5): AKT1 CASP3 IL6 TNF TP53
Column: ao5c09488.nxml-1-name; ao5c09488.nxml-2-core_target_proteins

Genes (158): ACACA ACHE ACP3 ADCY2 ADRA1A ADRA1B ADRA2A ADRB1 ADRB2 AHR AHSA1 AKR1C3 AKT1 AR BATF3 BAX BCL2 BCL2L1 BIRC5 CA2 CASP3 CASP7 CASP8 CASP9 CAV1 CCNB1 CCND1 CD36 CD40LG CDKN1A CHEK2 CHRM1 CHRM2 CHRM3 CHRM4 CHRNA2 CHRNA7 CHUK CLDN4 CRP CTRB1 CTSD CXCL10 CXCL11 CXCL2 CXCL8 CYP1A1 CYP1B1 CYP3A4 DCAF5 DIO1 DPP4 DUOX2 E2F1 E2F2 EDN1 EGFR EIF6 ELK1 ERBB2 ERBB3 F10 F2 F3 F7 GJA1 GSR GSTM1 GSTM2 HAS2 HIF1A HK2 HMOX1 HSF1 HSP90AA1 HSPB1 ICAM1 IFNG IGF2 IGFBP3 IKBKB IL10 IL1A IL1B IL2 IL4 IL6 INSR IRF1 LTA4H MAP2 MAPK1 MAPK8 MCL1 MDM2 MET MMP1 MMP2 MMP3 MMP9 MPO MYC NCF1 NCOA1 NCOA2 NFE2L2 NFKBIA NKX3-1 NOS2 NPEPPS NR1I2 NR1I3 NR3C2 NUF2 ODC1 OPRM1 PCNA PCOLCE PGR PLAT PLAU PON1 PPARA PPARD PPARG PRKACA PRKCA PRKCB PSMD3 PTGES PTGS1 PTGS2 RAF1 RASA1 RASSF1 RB1 RELA RUNX1T1 RUNX2 RXRA SCN5A SELE SERPINE1 SLC2A4 SLC6A2 SLC6A3 SLC6A4 SLPI SPP1 STAT1 THBD TNF TOP1 TOP2A TP53 TYR VCAM1 XDH
Column: ao5c09488_si_002.xlsx-Table_S2-Targets_of_P_vulgaris-Table_S2_Targets_of_Prunella_vulgaris

Genes (110): ACHE ADRB1 ADRB2 AHR AHSA1 AKR1C3 AKT1 AR BATF3 BAX BCL2 BCL2L1 BIRC5 CASP3 CASP7 CASP8 CASP9 CAV1 CCNB1 CCND1 CD36 CD40LG CDKN1A CHEK2 CHUK CRP CXCL10 CXCL11 CXCL8 CYP1A1 CYP1B1 CYP3A4 DPP4 E2F1 EDN1 EGFR EIF6 ERBB2 ERBB3 F10 F2 F3 F7 GJA1 GSTM1 GSTM2 HIF1A HK2 HMOX1 HSF1 HSP90AA1 HSPB1 ICAM1 IFNG IGF2 IGFBP3 IKBKB IL10 IL1A IL1B IL2 IL4 IL6 INSR IRF1 MAPK1 MAPK8 MCL1 MDM2 MET MMP1 MMP2 MMP9 MPO MYC NCOA2 NFE2L2 NFKBIA NKX3-1 NOS2 ODC1 OPRM1 PCNA PGR PLAT PLAU PON1 PPARG PRKACA PRKCA PRKCB PTGS2 RAF1 RASA1 RB1 RELA RUNX1T1 RUNX2 RXRA SELE SERPINE1 SPP1 STAT1 THBD TNF TOP1 TOP2A TP53 VCAM1 XDH
Column: ao5c09488_si_002.xlsx-Table_S4-Common_targets-Table_S4_Common_targets_between_ALL_and_Prunella_vulgaris

Genes (111): ACHE ADRB1 ADRB2 AHR AHSA1 AKR1C3 AKT1 AR BATF3 BAX BCL2 BCL2L1 BCR BIRC5 CASP3 CASP7 CASP8 CASP9 CAV1 CCNB1 CCND1 CD36 CD40LG CDKN1A CHEK2 CHUK CRP CXCL10 CXCL11 CXCL8 CYP1A1 CYP1B1 CYP3A4 DPP4 E2F1 EDN1 EGFR EIF6 ERBB2 ERBB3 F10 F2 F3 F7 GJA1 GSTM1 GSTM2 HIF1A HK2 HMOX1 HSF1 HSP90AA1 HSPB1 ICAM1 IFNG IGF2 IGFBP3 IKBKB IL10 IL1A IL1B IL2 IL4 IL6 INSR IRF1 MAPK1 MAPK8 MCL1 MDM2 MET MMP1 MMP2 MMP9 MPO MYC NCOA2 NFE2L2 NFKBIA NKX3-1 NOS2 ODC1 OPRM1 PCNA PGR PLAT PLAU PON1 PPARG PRKACA PRKCA PRKCB PTGS2 RAF1 RASA1 RB1 RELA RUNX1T1 RUNX2 RXRA SELE SERPINE1 SPP1 STAT1 THBD TNF TOP1 TOP2A TP53 VCAM1 XDH
Column: ao5c09488_si_002.xlsx-Table_S5-Detailed_Information-Unnamed_8; ao5c09488_si_002.xlsx-Table_S5-Detailed_Information-Unnamed_16

Paper: PMC12903035
